Paper: PMC9786663
Source: Rummagene, which extracts columns of genes from supplementary tables. Genes are given as human symbols even where the study used another organism, and not in the table's order.

Column: JPI-73-e12827-s001.docx-0-Gene
Caption: Integrated DNA Technologies. For sequences of custom‐designed primer pairs, please see Supporting Information: Table **S1**  Supporting information  Click here for additional data file
Genes (18): ACAN, BGLAP, BMAL1, COL10A1, COL1A2, COL2A1, CRY1, CRY2, PER2, PER3, PPIA, RPL13, RUNX2, SOX6, SOX9, SPP1, VEGFA, YWHAZ

Column: JPI-73-e12827-s001.docx-3-Time_points; JPI-73-e12827-s001.docx-4-Time_points
Caption: Integrated DNA Technologies. For sequences of custom‐designed primer pairs, please see Supporting Information: Table **S1**  Supporting information  Click here for additional data file
Genes (10): ACAN, BMAL1, COL2A1, CRY1, CRY2, PER2, PER3, RUNX2, SOX6, SOX9

Column: JPI-73-e12827.nxml--Antibody
Caption: a sloping line alone. Curve fitting and F testing was conducted in MATLAB (v **2**)  Cosinor analysis parameters of core clock and chondrogenic marker gene expression in chondrogenic cultures following mechanical load (A) and in nonstimulated control cultures (B)BMAL1REV‐ERBPER2PER3CRY1CRY2SOX6SOX9ACANCOL2A1RUNX2
Genes (6): BMAL1, CRY1, GAPDH, PER3, RUNX2, SOX9
